Source: Rummagene, which extracts columns of genes from supplementary tables. Genes are given as human symbols even where the study used another organism, and not in the table's order.

Genes (10): ACTB, APOB, EGF, GAPDH, IL1B, MAPK3, MUC16, PCLO, RYR2, TTN
Column: 12859_2025_6331_MOESM20_ESM.xlsx-Sheet1-BLCA

Genes (10): ACTB, DMD, GAPDH, KLK3, KRT14, KRT17, MUC16, MUC4, PI3, TTN
Column: 12859_2025_6331_MOESM20_ESM.xlsx-Sheet1-BRCA

Genes (10): ACTB, AKIRIN2, FLII, GAPDH, HNRNPL, LGR5, LRRK2, MAPK3, PRKACB, TNF
Column: 12859_2025_6331_MOESM20_ESM.xlsx-Sheet1-COAD

Genes (10): ACTB, APEX1, CCNL2, CTNND1, DES, HSPB2, IKBKG, IL6, ITGA5, TTN
Column: 12859_2025_6331_MOESM20_ESM.xlsx-Sheet1-HNSC

Genes (10): ACTB, CUL4B, ERV3-1, GAPDH, GSTZ1, MAOB, PCNT, SLC9A1, TGFB3, TTN
Column: 12859_2025_6331_MOESM20_ESM.xlsx-Sheet1-KIRC

Genes (10): ACTB, GAPDH, LRP8, MAP1B, MAPKAPK2, PPP1R12A, PXDNL, SELE, TCF4, THY1
Column: 12859_2025_6331_MOESM20_ESM.xlsx-Sheet1-KIRP

Genes (10): ACTB, ALB, ANK2, CD4, DSC3, GAPDH, ITPR3, KRT18, NOTCH3, PKP2
Column: 12859_2025_6331_MOESM20_ESM.xlsx-Sheet1-LUAD

Genes (10): ACTB, CXCL12, GAPDH, HMGB1, PLEKHA4, RPS6KA3, TET3, TNF, TTN, YES1
Column: 12859_2025_6331_MOESM20_ESM.xlsx-Sheet1-LUSC

Genes (10): ALDH18A1, FN1, GRIA1, MAPK3, MMP9, MUC16, RYR2, SYNE1, TLR2, ZFHX4
Column: 12859_2025_6331_MOESM20_ESM.xlsx-Sheet1-PRAD

Genes (10): DLG1, FGF22, GAPDH, LMNB2, MAPK9, PTK2, PTK2B, TCHP, TNF, TPCN1
Column: 12859_2025_6331_MOESM20_ESM.xlsx-Sheet1-UCEC

Paper: PMC12870525
